Paper: PMC6742346
Gene lists read by software from the paper's tables and supplementary files (Rummagene). Names were converted to human gene symbols, whatever the organism studied; row order is not kept.

Column: pone.0222188.s001.xlsx-Additional_file_2_complete_list-Associateid_gene
Caption: total of 187 individual genes (for the complete list of DMLs, see supporting information, **S1 Table**)  Complete list of significantly differentially methylated loci (DMLs).(XLSX)  Click here for additional data file
Genes (178): LYPD6B, SDK1, SUFU, IGFBP4, RAB5B, SRSF6, XKR5, WT1, ATP8B2, PRDM12, GMPPA, CAPRIN1, SND1, PGRMC2, TSHZ1, MROH6, FBRSL1, TTL, CTNNA2, CARD14, CHST1, LEKR1, PEX14, SYT17, PCDHGA4, HMG20A, DPH5, AGFG1, CCDC62, RTKN2, HSPD1, METAP2, SDR42E1, ZBTB47, NRG2, SYNE3, PEX26, BRF1, ATP11B, PRKCZ, ZNF839, RIOX1, SNX29, HACD3, ALKAL1, RELL2, PPP3CC, HOXA10, GAD2, MATN4, ITPKB, FAM221A, FAM222A, KMT2A, MELTF, DDX23, PPM1F, LY6H, YAP1, IQCE, SMAD3, RADIL, INAFM1, EFHD2, BAHD1, GPATCH3, USHBP1, E2F3, MKRN1, THAP11, TTC21B, EXTL3, FGFRL1, FBXO10, ADGRD1, DNAH1, ACBD3, NEGR1, PSRC1, RGS7, DDX52, MECOM, TRIM59, EIF5A, ELAC2, CTXN1, WNT5A, SNRK, NENF, IQSEC3, GPBP1, GNE, NOL11, AFG3L2, MED23, GNL3, RTF1, KLF14, MYCN, ARF6, VGLL4, RNASEH1, PRAM1, XPC, CCAR2, SLC6A20, CFAP53, IBA57, NEK9, CUX1, ARHGEF26, DYNC1I1, B4GALNT1, ITSN1, KCNJ9, RHOD, GM2A, WIPF3, CDKN2C, NDRG1, HLA-C, PCBD2, SORCS2, ACBD5, CBX7, DZIP3, FGFBP2, RPS6KA4, TRIM7, DENND1B, CTNND2, PPP1R8, TMIE, SPEG, SLC26A2, IGF2BP1, RRAGC, PLCD3, P2RX4, TMEM41A, ANG, BICC1, RTRAF, ZNF354A, CRHR1, HNRNPF, NAA25, RAB1B, KIAA0930, DNAJC4, MAFG, KCTD1, EHHADH, NCK1, XXYLT1, TP53I11, JOSD1, NIN, MAPKAPK5, AKIRIN1, MTMR12, VSX1, CDK18, PPARGC1A, KCNC4, YAF2, CCSER2, MTMR6, BCL6B, TRIP4, FKBP2, TTLL1, EEF1D, NLRP3, C21orf58, GADD45G, TBCA, SDC1
